Paper: PMC8585788
Gene lists read by software from the paper's tables and supplementary files (Rummagene). Names were converted to human gene symbols, whatever the organism studied; row order is not kept.

Column: DataSheet3.CSV--Unnamed_0
Caption: Click here for additional data file
Genes (91): ETV6, IL1RN, CD93, IL17RA, CD53, MYO1F, IL4R, IL32, MRTFA, NUP98, RUNX1, IL17RE, IL12A, ABL2, RARA, MLLT11, MYH11, CD302, TP53, CD36, E2F4, IL1B, CD68, HLA-DRB1, CD52, CD83, IL21R, NPM1, CD160, IDH1, CD244, IL16, CD6, CD34, NUP214, CD180, DNMT3A, CD164, CD320, DDX10, MLLT6, CD38, CD14, PML, CD96, SEPTIN6, CD163, FOXP1, BCL2, CBFB, CD82, CD47, HLA-DRA, NSD1, CD37, CD7, SEPTIN9, ILF2, HNRNPH1, PHF23, IL23A, MLLT10, RBM15, IL2RB, KDM5A, CD4, CD101, CD40, MLLT3, IL10RB, NCOA2, MN1, ABL1, IL17RB, CD74, CD22, CD63, ELL, PICALM, CD86, FLT3, IL6R, HLA-DRB5, IL10RA, LASP1, CD55, ABI1, CD109, AFF1, CD276, CD151
